Paper: PMC11041653
Gene lists read by software from the paper's tables and supplementary files (Rummagene). Names were converted to human gene symbols, whatever the organism studied; row order is not kept.

Column: 41380_2023_2149_MOESM1_ESM.docx-0-Gene_symbol
Genes (37): ADGRD1, ALPK1, BMF, CDK3, CHP2, CRYBB3, CSMD2, DNAH14, ELOVL6, ERVW-1, FAM133B, FANK1, FGD4, GNG8, GRIN2A, HDIP1, MTSS1, MYLK3, OCSTAMP, OR2AP1, RBM47, RGCC, RNLS, S100A11, SLC13A3, SLC9C2, TMEM131, TMEM196, TMEM98, TNRC6C, TOR1A, TOR1B, TRAF4, TTC39B, TYSND1, ZBTB2, ZFP28
